Paper: PMC12443547
Source: Rummagene, which extracts columns of genes from supplementary tables. Genes are given as human symbols even where the study used another organism, and not in the table's order.

Column: DataSheet5.pdf-0-row_names; DataSheet5.pdf-0-SYMBOL
Genes (48): AKAP3 AQP4 ATP1B4 BCHE BCL2A1 BEX2 C1orf105 CAPN6 CHGB CHL1 CLC COLQ COMP CPLX3 CXCL1 CXCR2 DHRS9 DNER EVI2B FAM110C FAM216B FCGR3B GPR22 IGFBP2 KCNJ3 KLK11 LBH MCOLN3 MNDA MSLN MYO5B NCF2 NPPB OTOGL PRR9 PSPH RCAN1 RGS18 RORB S100A12 S100A8 S100A9 SLC26A9 SLC6A6 SOSTDC1 TNNI1 TRDN UPK1B

Column: DataSheet5.pdf-1-TYROBP; DataSheet5.pdf-1-TYROBP_1
Genes (46): AADAC ACTA1 ANGPTL2 B3GALT2 BNC1 CEP83 CFD CNTN3 CPNE4 DPYSL4 FAM181B FAM81B GALNT16 GPR34 HLA-DPB1 IL1B ITGB8 KLHL41 LGR6 LRRC49 LRRN3 LRRN4 MEDAG MPEG1 NEB NMU NRAP PDPN PEX1 PKIB PPIB PPP1R1A PROK2 RNF128 RPL3L SACK1B SFRP5 SLC35G3 SLC39A8 SLC7A11 SOD2 SUSD4 TCEAL2 TSC22D3 VNN2 ZDHHC20

Column: DataSheet5.pdf-2-COG5; DataSheet5.pdf-2-COG5_1
Genes (48): ANK3 ASTN2 ATP8B4 C1QA C1QB C1QC C3 CACNB2 CD37 CEL CLGN CMTM2 CNN3 DGKI DNAJA4 EFNB3 EPCIP FBN2 FRAS1 GADD45G GNB2 GPRC5A ID1 KCNK3 KRT18 LYVE1 MAB21L2 MAL2 MGP MYBPC1 P2RY13 PDE8B PHACTR3 PLLP PPM1L PPP1R1C RASD1 RGS13 RNF216 RPL36 RPS11 S100A4 SELL SERPINA1 SLC3A1 SYT13 TLL2 ZNF208

Column: DataSheet5.pdf-3-WT1; DataSheet5.pdf-3-WT1_1
Genes (49): ACTA2 ANKRD23 ASB11 BMP7 BMPR1B BRINP3 C5AR1 CACNA1G CBLN2 CD300LG COX16 CST3 CYBA CYBB DLL1 DPYSL2 EHD3 EPHA3 EPHB6 ETNPPL ETV5 EXT1 FGF7 FXYD1 GFPT2 GNAO1 GPR160 IER3 IGFBP6 IL18 LRIF1 LRRC39 LRRC7 MPP3 MRPL54 MRPS6 NTRK2 RASGRP2 RASL11B RPS21 RSAD2 SHB SLC1A3 SLC27A6 SNX22 STXBP6 TMEM178A TRA2A ULK4

Column: DataSheet5.pdf-4-GAPT; DataSheet5.pdf-4-GAPT_1
Genes (44): ALOX5AP AOX1 C16orf54 CARNS1 CRISPLD1 CTNND2 CYP26B1 ECHS1 F2RL2 FAT3 FCN1 HLF KDELR3 KIFAP3 KLF10 KLF2 LIN7A LY96 NAP1L2 NPC2 NUDT12 PDE3A PKHD1L1 PPBP PPP1R3A PRMT1 PRR15 RERGL RGS6 RPA2 SAXO6 SLC16A1 SOD1 SRPX2 TESC TFRC TOMM22 TSPAN15 UTS2 VASH1 VPS8 VWDE WWC1 XK

Column: DataSheet5.pdf-5-NMRK1; DataSheet5.pdf-5-NMRK1_1
Genes (47): ALDH1A1 ARF5 BCL6 BDKRB1 CLPTM1L COL21A1 CRIP1 CSF1R CSF2RB CST6 CXADR CXCL17 DDIT4 EIF3G EIF4E ERBB4 FTCDNL1 GALNT10 GPR171 HEXB HOOK1 IDH3A INPP4B ISOC2 ITGB2 MCTP2 NET1 NRP1 NSG1 P2RX5 P2RY14 P4HA1 PAQR5 PTPRG RALGPS2 RALYL RGS1 SH3KBP1 SLA SLCO4C1 TLR8 TUFT1 UBE2M VIT XYLT1 ZBTB6 ZNF124

Column: DataSheet5.pdf-6-NT5DC4; DataSheet5.pdf-6-NT5DC4_1
Genes (47): ARRDC3 BANF1 CCL23 CENPQ COL15A1 DHCR24 DMKN DRAP1 EEF1A2 EPHX1 FBLN5 FCER1G FCGR2A FGFR1OP2 FGFR2 FIS1 FLI1 FPGT FRZB GPM6A IFI6 IGFBP3 MGAM MIF MYC NAIP NCKAP5 NPY1R OTUD6B PDE4DIP PKP2 PLTP PROCR RABAC1 RAC2 RBBP4 RILP RPL37A SHROOM2 SLC16A9 SMTNL2 TMA16 TNN TRPM7 WNT2B WWC3 ZNF682

Column: DataSheet5.pdf-8-NRN1; DataSheet5.pdf-8-NRN1_1
Genes (46): ABCB11 ANXA6 ARHGAP5 ATP1B3 CCDC121 CCDC141 CCNB3 CDON CLDN15 CLEC4A CNTN4 COL4A6 CRTAM DAPL1 DNAAF2 DPYSL3 EIF4E3 FOLR2 GLRB GUK1 HLA-DRA IGSF5 IRF2 KANK1 KIF21A LMOD3 LRRK2 LSM12 OAS2 OR2F2 PCDHB9 PDIA3 PIBF1 PID1 PPFIBP1 RHOU SCN7A SLC22A4 SLC41A2 SNAI2 SPX TMEM171 VAMP8 ZCCHC7 ZDHHC13 ZNF92

Column: DataSheet5.pdf-9-PDK4; DataSheet5.pdf-9-PDK4_1
Genes (47): ADAMTS15 APOBEC2 ATP6V1C1 ATP8A1 C15orf40 C18orf54 CCDC102B CCPG1 CENPH CRLF1 CSDC2 CYSLTR1 DACH1 DNAJC16 EPB41L2 FAM169A FKBP11 GABPA HCN4 HPGDS KCNAB1 KCTD3 LAPTM5 LMBR1 MEIG1 METTL21A MGAT4C MSRB2 NDUFV1 NECAP1 NXPE4 OOSP2 PAPSS2 RB1CC1 RBM3 RGCC SAMD12 SOX18 SOX9 SPHKAP SWAP70 TFEC TOPORS USP28 UST WIF1 YWHAQ

Column: DataSheet5.pdf-10-PYCARD; DataSheet5.pdf-10-PYCARD_1
Genes (44): BAG2 CCL5 CDH13 CDK9 CFI CHCHD10 COL6A6 COL9A1 DPY19L4 FAM13C FUNDC2 GP5 KDM4B LDLRAD3 LIF MIS18BP1 MRPL44 MYSM1 NDUFA3 NFATC2IP NIPSNAP3A NPHP1 NSF PDE5A POPDC3 PPP1R3C PRKAG2 PRPF39 PTGR2 RAB8B RLN1 RNASE1 RWDD3 SMARCE1 SPTSSB ST8SIA4 STAM2 SULT1C4 TAS2R13 TGFB1 TPSB2 TTC33 WIPF3 YWHAH

Column: DataSheet5.pdf-11-FAM133A; DataSheet5.pdf-11-FAM133A_1
Genes (48): BOD1 CAPS2 CASD1 CASP8 CD163 COQ7 CORO1A CTDSPL2 DUSP10 ETS1 FRMD3 GABRB3 GRAMD1C HSPE1 HTR2B IFIT5 IL33 LRP4 LST1 MAST1 MED30 MEGF6 MMP24 MRPL19 MYCT1 NRXN1 NSUN6 PDIK1L PGAM1 PIK3CA PSMC3 RASEF RCBTB1 REC8 RUFY2 SAR1B SCN2B SLC51A SMIM17 SNX16 SP3 TMEFF2 TMEM63C TSPAN12 TTN TUBB6 VIM ZNF697

Column: DataSheet5.pdf-13-GNAI2; DataSheet5.pdf-13-GNAI2_1
Genes (48): ACTR6 ARFGEF2 ATE1 CAPZA2 CIAPIN1 CLDN11 CLEC10A COTL1 CPEB3 CSRP1 CYFIP1 CYP3A5 DCK DENND1A DPY19L2 DYRK2 FGF9 FSTL3 HEG1 HOXC10 ID2 ITK KRTAP4-12 LRRCC1 MITD1 MTHFD2L NDFIP2 NNT PDGFA PILRA PPARGC1B PPM1A PRDX4 PTGS1 PXDNL RPL27A RPS9 RYR2 SMAP2 ST3GAL5 STK31 SUDS3 TMEM64 TRAPPC13 UBR3 VAX2 ZNF780A ZNF837

Column: DataSheet5.pdf-14-C3orf38; DataSheet5.pdf-14-C3orf38_1
Genes (47): ADAM32 ADAMTS5 AMMECR1 ANP32B ARG1 ARHGEF5 ASB4 BAALC C1QTNF2 CC2D2B CGN CYP4F3 EBF3 EFEMP1 ESRP1 FBXO8 FCGR2C GPI GPR85 HEY2 IL1R2 IQGAP2 KRT5 LILRA6 LRCH1 MGMT MIMS1 MOB1B NCBP1 NCOA6 NEURL1B NR3C2 PEX13 PEX5L PGLS PIP5K1B PPP1R2 RNASE6 RPN1 SLFN5 SNX3 SRP72 STT3A TRIM2 TSC22D1 VWF ZNF708

Column: DataSheet5.pdf-15-MED23; DataSheet5.pdf-15-MED23_1
Genes (46): ABCD3 ACADSB ANKDD1A ARPC3 CCDC152 CD99 CLIC5 CPEB4 ENPEP EPHA7 GAS2 GPX8 GZMA IER2 KALRN KATNBL1 KPNB1 KRTAP17-1 MS4A4A NDUFAF3 NDUFB11 NR5A2 PARM1 PHLPP2 PLIN2 PPIL1 PRELP PTER PTN RAC1 RBM48 RCN3 RPS12 SIRPB2 SPOP STMN2 TBXAS1 THSD4 TNFSF8 TRIM16 TRIQK USP16 ZBTB41 ZNF207 ZNF441 ZNF549

Column: DataSheet5.pdf-17-NDUFB10; DataSheet5.pdf-17-NDUFB10_1
Genes (47): ALG13 ANXA5 ARFGAP3 ATF7IP2 CCDC85A CDKN1A CLOCK CNGA1 CSF3R EDN3 EDNRA EGF EIF4E2 EIF5 ENOSF1 EXOC6B GZMH IGFBPL1 KIF1B KLHL10 LILRB4 NBEA NCKIPSD OST4 PAQR3 PCP4 PDE4B PPP1CB PPP3R2 PQBP1 RNASET2 RNF183 RNF212B SLC25A6 SLCO5A1 SLITRK6 SNX20 STK38L TDRP TMEM214 TMTC3 TPSAB1 TRAPPC5 TREM1 ZIC4 ZNF302 ZNF623

Column: DataSheet5.pdf-18-PPP1R9A; DataSheet5.pdf-18-PPP1R9A_1
Genes (46): ADAMTS10 AGL AKAP12 ALX3 ARRDC2 ATP6V0D2 BEX1 CA12 CCDC170 CSTB CXCL12 EIF4G3 EWSR1 FAU FOXC2 GRIK3 HCK HLA-B IGSF6 KBTBD8 LOXL1 MAD2L2 MAGOHB MFGE8 MPC2 MRPS22 NDRG1 NLGN4Y NLRP3 NQO2 NUDCD2 PLAC8 PRKG2 PRR12 PTPRZ1 RAD51AP1 RASGRP3 ROMO1 RPLP1 RPS27 SFRP1 TAT TCEAL7 TOMM20 TPP1 ZNF593

Column: DataSheet5.pdf-19-TMEM256; DataSheet5.pdf-19-TMEM256_1
Genes (45): ABCA5 ACAD8 AEBP1 ALG1 ANAPC16 ATMIN C1orf162 CD14 CD3D CDC42EP5 CITED2 CLIC1 CNIH1 DMD DNA2 EGLN3 FBXL5 FBXW12 GLIPR2 HSD17B12 HSPA12A IBTK LGALS1 LRCH2 MAD2L1 MRPL9 MZB1 NDUFA11 NEBL NFIL3 PFDN1 PGAM2 PPP1R14B PTAR1 RGS10 S100A6 SACS SIVA1 SIX3 SYNGR2 TCF21 THAP5 TMEM98 ZDHHC17 ZNF17

Column: DataSheet5.pdf-24-SRRT; DataSheet5.pdf-24-SRRT_1
Genes (47): APOOL APRT ARID1B ARNT2 BROX C3AR1 CARD8 CDC26 CDK5 CHMP2A CIMAP1B CIMAP3 CLEC5A COL1A2 COLGALT2 CRYAB CSNK2B DYNC1I1 FBLN1 FBXO32 GON4L IRS1 LAMTOR4 LYPD4 MACROD2 MCC MPG MS4A6A NDUFS7 NKTR NOSIP NT5C3B OMA1 PRDX3 PSG3 RIT2 SAMD13 SEMA6D SLC4A4 SLIRP SPIDR SSR1 THOC2 TXNL4A UBE2L6 VPREB1 ZNF425

Column: DataSheet5.pdf-27-BTN3A2; DataSheet5.pdf-27-BTN3A2_1
Genes (45): ADRB1 AFG3L2 ALPK3 APOE ARGLU1 ASB15 ATP13A3 ATXN7L3B BID BMP10 CAPZB CCND2 CCSER1 CIAO1 CKLF COPRS CPNE1 DEGS1 EIF2AK3 ELK3 EPC2 FAM135A GLG1 IGFLR1 KIAA1217 LANCL3 LCN12 LNPEP MBIP MYO1B NICOL1 OR2W1 OR51B6 PCDHGC3 PKDCC RETNLB RNF103 RRAS2 SBNO1 SH3BP5L SIKE1 SLC25A5 STAM TCAIM USP24

Column: DataSheet5.pdf-28-FNIP1; DataSheet5.pdf-28-FNIP1_1
Genes (43): ACSM1 ANG ANXA3 ASS1 BAX BDP1 CD109 CLIP1 CSNK2A2 EIF3D EIF4EBP1 ERBB3 ERLN EYA1 FAT4 GPSM3 HLA-DMA HLA-DMB HSD17B11 HSPB7 IL17F KLHL15 LAMC1 LYRM7 MAN2B1 MRPL27 NEIL2 NEUROD1 NPHP3 NPTX1 NRIP1 NUP160 OPA1 PDE1C RPL19 RRBP1 SELPLG SMAD1 SPRY3 STOX2 VPS28 WNK4 ZNF529

Column: DataSheet5.pdf-30-DPP4; DataSheet5.pdf-30-DPP4_1
Genes (46): ARL5B BLOC1S1 BRI3 BTG2 C12orf56 CAT CPNE2 DMXL2 DUSP14 DUSP23 ELANE ETS2 FBXO10 FIBP FIGN GDI2 GFM1 GTF2I IL18RAP LAIR1 LILRB5 NAF1 OXTR PARG PDCD6 PDE7A PLAG1 POLQ POU3F4 PRM2 RAB11FIP2 RAVER2 SET SPATS2 SPG7 SYK SYNM TLR2 TMEM68 TRA2B TSLIG3A UBC XIAP XKRX ZFAND6 ZNF514

Column: DataSheet5.pdf-34-TUSC3; DataSheet5.pdf-34-TUSC3_1
Genes (48): ARB2A ARHGAP6 ATAD2B BSG CD47 CD96 CTDP1 CTSC FAM186A FBP1 FBXO30 FTH1 GANAB GHRH GHSR GNA15 GUSB HAVCR2 IL13RA1 ITGAV KIF11 KIF3A KLF3 LMAN2 LMO3 MCF2 MRPL2 PELP1 PPP1CA PPP3R1 PRKCA PTP4A2 PTPRD RNASE2 RPRD1A SIRT1 SLC1A5 SLC39A14 SP6 SPAG4 STXBP5L TOLLIP TPGS1 UBE2S UNKL VPS13A ZNF233 ZNF813

Column: DataSheet5.pdf-35-NCF4; DataSheet5.pdf-35-NCF4_1
Genes (45): ACSBG2 AHSG AJUBA ARMCX2 BBX CASS4 CCDC171 CCDC85B CENPN CRCT1 DCSTAMP DOK2 ENTPD4 FHL2 GOPC HLTF IREB2 LCT LIMD1 LSM14A MTFMT NPM3 NSMF NUDT13 OR8G1 POLR3B POMGNT2 PPARGC1A PRIMA1 PRMT2 PSMB3 RPL36AL SF3B1 SULT1B1 TFAP2D TLR10 TMEM87A TREH VAMP3 VENTX WNT5A YWHAE ZFP37 ZNF215 ZWINT

Column: DataSheet5.pdf-36-LAMA5; DataSheet5.pdf-36-LAMA5_1
Genes (48): ACVR2A ADAM20 ARL3 ASCC3 ATP8B3 CCM2 CCT7 CDH10 CLRN1 COL17A1 CSK CYP2C9 DPPA2 EFR3B ELF1 EXOC8 FRRS1L GABRA4 GPR35 IP6K2 JPH2 KLF6 KLHDC3 KLK2 LIPA LMTK3 LRRC58 MADCAM1 METAP1 PCDHAC1 PHLDB3 PRC1 PRCP PREX1 RASAL2 RPS18 SCML4 SLC16A14 SMARCAD1 SOX4 TAF1L TBC1D19 TIFA TRIM31 VSNL1 XBP1 ZC3HAV1L ZNF304

Column: DataSheet5.pdf-39-RLIM; DataSheet5.pdf-39-RLIM_1
Genes (47): ABCB7 ACAD9 ALOX5 ATP6V0D1 ATXN10 BCAP29 C10orf71 C7 CACNG4 CASQ2 CLDN12 COPZ2 CPOX CTDNEP1 DDX23 EN1 ERCC6L2 EREG GPR82 GSR HHEX IFNW1 IL12RB2 KAT2A KLHL31 MMP11 MRC1 NOX4 PPARA PPP2R5E PRICKLE2 PRKAR2A RAB1B RALGAPB RNF115 RYBP SIM2 STARD8 STK16 TCEAL1 TERF1 TM4SF4 TTC39C UBQLN1 UGGT2 VAMP5 VPS36

Column: DataSheet5.pdf-40-BAIAP2L2; DataSheet5.pdf-40-BAIAP2L2_1
Genes (48): ABHD17C ACVR1 ATRN CLEC4E CSF2RA E2F5 ERF ERICH1 GCNT2 GPD1L GTPBP6 HAO1 HINFP IFNL1 IL20RA IL32 JMJD8 KCND3 KRTAP3-1 LEPROT LRRC57 MAU2 MRPL10 NBPF3 NXPE3 OR1D5 PBXIP1 PICK1 PLEKHA5 PPDPF PSMC5 RRM2B SACM1L SERINC3 SLC13A4 SLCO1B3 SNRNP40 SNX4 SORBS3 SPOCK2 SUPT4H1 TMTC1 TNRC6C TUFM UBP1 ZBTB37 ZNF391 ZZZ3

Column: DataSheet5.pdf-42-RAB35; DataSheet5.pdf-42-RAB35_1
Genes (48): ABCB5 APOF ARHGAP29 ARPC1A CCR3 CD53 COMMD7 DOK5 FADS2 FNIP2 GABRR2 GTF2F2 HLA-E IDH3B KLF11 KRT35 LIMA1 LRR1 LYN MAPK8 MSL2 MTIF2 MYO1H NPAS3 NUDT5 PLEKHF1 PPFIA4 PPP1R8 PSMC4 PSORS1C2 PYHIN1 RAB12 RBAK RFK RILPL2 SLCO2B1 SNAI3 SQSTM1 STK10 STX4 TENM1 THRA TMEM139 TSHR TSLIG2 TSPYL1 VTA1 ZNF423

Column: DataSheet5.pdf-48-RHOBTB3; DataSheet5.pdf-48-RHOBTB3_1
Genes (46): ADAM10 ADTRP AKAP6 ARHGAP26 BBS10 BCL2L1 BCLAF1 BTLA BUD31 C1orf115 CAPN8 CHIT1 CLN3 CTNNBIP1 CYP2A7 DDX52 DTNA ERP29 FAM168A GLRX2 HIPK1 IL5RA MARK4 MRPL14 MRPL33 MRPS16 MSI1 PATZ1 PDE4A PECR PHB2 PRDM2 PRDM5 PTPMT1 RIN2 RPS19 SETX SMIM3 TBC1D30 TIGD6 TTYH1 UBR2 UXS1 VANGL1 VCL ZC3H12C

Column: DataSheet5.pdf-50-FKBP8; DataSheet5.pdf-50-FKBP8_1
Genes (42): AAMDC ARHGEF3 BARX2 BIN2 BRAP C5orf22 CAMTA1 CD44 CD6 CETP CFDP1 CLCN6 DPP3 ECI1 EVI5L FOXE3 GRB7 IDO2 KCTD19 KLHL3 MAFB MEX3B MOGS MSN MYO9A NHSL3 NTN5 OSBPL1A RAB3IP RAP2C RNF181 SCN3B SNRPD3 SPAG6 SSR3 SYCE1L TBC1D9 TDRD3 TMEM143 TRIM6 ZFP36L1 ZNF354C

Column: DataSheet5.pdf-56-SLC45A2; DataSheet5.pdf-56-SLC45A2_1
Genes (44): ABCG4 ADHFE1 ARMCX5 ATP1A1 C19orf81 CCNB2 CCS CES3 CNGB3 CSE1L CYP7B1 CYSTM1 FAM3B FOLR3 HPS5 IDE JKAMP KIDINS220 LRRC28 MOBP NAPRT NUDT6 OPN1SW OR1C1 OR5L2 PDS5A PNPLA4 POLR2I PRKD2 PRR32 PTCH2 SCYL2 SFT2D3 SGSM3 SP100 STK25 SULT1A1 TAS2R38 TCF24 THOC5 TMEM128 TRRAP ZBTB39 ZNF649

Column: DataSheet5.pdf-57-SERPINB8; DataSheet5.pdf-57-SERPINB8_1
Genes (43): ABHD2 ADD1 AKIP1 ARR3 ATXN1L CCER1 CD300LF CDK19 CFL1 CHD9 COL6A5 COPS7A CYP2B6 FAM181A FAM3C FANCD2OS GMIP GRM6 HMGN4 HTRA3 IMPA2 JPH1 KDM3A KLHDC2 LGSN MED22 MINPP1 NRL OR1E1 PATE2 PEX3 SAP18 SEC23A SH3BGR SLC5A8 SPP2 TMEM213 TTC9C UNC5D VPS25 ZBTB33 ZNF493 ZNF597

Column: DataSheet5.pdf-58-TMEM161A; DataSheet5.pdf-58-TMEM161A_1
Genes (46): AHCTF1 AOC2 ATOH8 BIRC6 C19orf53 CAPRIN2 CCDC89 CCL7 CNNM3 CRNKL1 DOCK6 DUOX1 FAABTP FAM216A FBXW7 FGF22 GLT1D1 IL33R JADE3 KIAA1191 MGAT4B NAT16 PDZD9 PGAP3 PRKDC RDM1 RGS3 RPS16 RSPO1 SCN4B SHROOM1 SLC22A1 SNAPC5 STARD3NL SYNRG THRAP3 TKTL1 TMEM40 TPM4 USP43 UTF1 WDR46 ZNF555 ZNF570 ZNF792 ZNF879

Column: DataSheet5.pdf-60-RBM33; DataSheet5.pdf-60-RBM33_1
Genes (46): ABCF1 ARFGEF1 ARHGAP4 BNIP3L CCDC120 CDC42EP4 CEPT1 CHCHD4 DEFA5 DIP2B DOK6 F11 FAM186B FPR2 GPR3 HEATR3 HRH2 HS6ST1 KRT16 LARP1B LCE2B LDHC LILRB3 MAGI1 MED16 MICAL1 MITF NRGN PAX2 PLRG1 POLD2 RAB3C RGL2 RWDD2A SCN9A TNFSF13 TOMM40L TP53I13 U2AF1L4 UGT3A1 WWP2 ZFP91 ZFPM1 ZNF248 ZNF366 ZNF559

Column: DataSheet5.pdf-64-CSMD1; DataSheet5.pdf-64-CSMD1_1
Genes (47): AASDHPPT ANO6 AR BIK CENPE CTSF CTSO ELF4 FAM8A1 FBRSL1 GNRHR IL1RAP IL1RAPL2 ITGA2B JAKMIP2 KIAA1549 KRT36 LDHAL6A LRRC41 MAN2A2 MAPRE1 METTL14 MMS19 MYH7B NAA50 NFKBIL1 NME5 PGR PTBP2 RBM5 SAFB SBK1 SERPINI2 SHC3 SIK3 SMG6 SSX2IP SYCP1 TAOK1 TIMM44 TNFSF9 TTI1 TTLL1 TUBGCP3 ZBTB26 ZMYND11 ZSCAN21
